Paper: PMC6760494
Source: Rummagene, which extracts columns of genes from supplementary tables. Genes are given as human symbols even where the study used another organism, and not in the table's order.

Column: 41598_2019_Article_50111.nxml--Gene
Caption: flanking the 9 sourced SNPs (Table 2) using the forward and reversed primers (Table **3**)  The primer sequences for amplification of gene fragments by PCR*BAG6#HCP5HLA-DOAHLA-DOBHSPA1LLTANOTCH4RING1TRIM27
Genes (8): HLA-DOA HLA-DOB HSPA1L RING1 TRIM27 NOTCH4 BAG6 LTA
